Paper: PMC4871739
Gene lists read by software from the paper's tables and supplementary files (Rummagene). Names were converted to human gene symbols, whatever the organism studied; row order is not kept.

Column: v1.xml-Table_2-Gene
Genes (9): CD36, DSG2, DSP, FKTN, LDB3, ME1, MYLK2, RYR2, SCN5A
